Paper: PMC11325810
Source: Rummagene, which extracts columns of genes from supplementary tables. Genes are given as human symbols even where the study used another organism, and not in the table's order.

Column: main.nxml-Table_1-Gene_name
Genes (64): MDK, HPX, THBS2, APOE, TGFB1, FN1, LIPC, THBS1, CCN2, MMP13, HSP90AA1, VWF, HTRA1, LTF, THBS4, IGFBP3, C3, TIMP4, SERPINA1, TNFAIP6, LEP, WNT5A, HMGB1, F8, MMP2, LPL, C4BPA, CTSD, ADAMTS4, BMPER, PLAT, PSAP, WNT11, MMP1, IGFBP7, ADAMTS5, SERPINI1, SERPINE2, TIMP2, CCN1, CLU, SPARC, SNCA, A2M, TIMP3, HSPA1A, MIF, CALR, SERPING1, PLAU, PZP, APP, MAPT, SLIT2, DCN, TIMP1, TFPI, HGFAC, CEMIP, HMGB2, MMP9, SERPINE1, ADAMTS1, TGFB2
